Paper: PMC11914043
Source: Rummagene, which extracts columns of genes from supplementary tables. Genes are given as human symbols even where the study used another organism, and not in the table's order.

Column: 41598_2025_Article_92210.nxml-Table_3-Protein
Genes (6): CFH, CFHR1, CFHR2, CFHR3, CFHR4, CFHR5
